Gene lists read by software from the paper's tables and supplementary files (Rummagene). Names were converted to human gene symbols, whatever the organism studied; row order is not kept.

Genes (6): GPR15 AHRR PRSS23 RARA SLAMF7 F2RL3
Column: dyab044.nxml--Gene
Caption: The second-step MR evaluated the effect of DNA methylation on risk of lung cancer (**Table 5**)  Second-step Mendelian randomization of DNA methylation and risk of lung cancerGPR15AHRRMIR4505; ELMSAN1RARAF2RL3PRSS23SLAMF7

Paper: PMC8580278
